Paper: PMC12173376
Source: Rummagene, which extracts columns of genes from supplementary tables. Genes are given as human symbols even where the study used another organism, and not in the table's order.

Column: pcbi.1013155.s005.xlsx-Sheet1-Unnamed_1
Genes (543): AAK1, ABL1, ABL2, ACVR1, ACVR1B, ACVR1C, ACVR2A, ACVR2B, ACVRL1, ADCK1, ADCK2, ADCK5, AK4, AK5, AK6, AK8, AK9, AKT1, AKT2, AKT3, ALK, ALPK1, ALPK2, ALPK3, AMHR2, ATM, ATR, AURKA, AURKB, AURKC, AXL, BAZ1B, BCKDK, BCR, BLK, BMP2K, BMPR1A, BMPR2, BMX, BRSK1, BRSK2, BTK, BUB1, BUB1B, CAMK1, CAMK1D, CAMK1G, CAMK2A, CAMK2B, CAMK2D, CAMK2G, CAMK4, CAMKK1, CAMKK2, CAMKV, CASK, CDC42BPA, CDC42BPB, CDC42BPG, CDC7, CDK1, CDK10, CDK11A, CDK11B, CDK12, CDK13, CDK14, CDK15, CDK16, CDK17, CDK18, CDK19, CDK2, CDK20, CDK3, CDK4, CDK5, CDK6, CDK7, CDK8, CDK9, CDKL1, CDKL2, CDKL3, CDKL4, CDKL5, CHEK1, CHEK2, CHUK, CIT, CKB, CKMT1A, CKMT1B, CKMT2, CLK1, CLK2, CLK3, CLK4, CMPK1, CMPK2, COQ8A, COQ8B, CSF1R, CSK, CSNK1A1, CSNK1A1L, CSNK1D, CSNK1E, CSNK1G1, CSNK1G2, CSNK1G3, CSNK2A1, CSNK2A2, CSNK2A3, CSNK2B, DAPK1, DAPK2, DAPK3, DCAF1, DCLK1, DCLK2, DCLK3, DDR1, DDR2, DMPK, DSTYK, DYRK1A, DYRK1B, DYRK2, DYRK3, DYRK4, EEF2K, EFNA1, EGFR, EIF2AK1, EIF2AK2, EIF2AK3, EIF2AK4, EPHA1, EPHA10, EPHA2, EPHA3, EPHA4, EPHA5, EPHA6, EPHA7, EPHA8, EPHB1, EPHB2, EPHB3, EPHB4, EPHB6, ERBB2, ERBB3, ERBB4, ERN1, ERN2, ETNK1, ETNK2, FAM20C, FASTK, FCSK, FER, FES, FGFR1, FGFR2, FGFR3, FGFR4, FGGY, FGR, FLT1, FLT3, FLT4, FN3K, FN3KRP, FRK, FYN, GAK, GALK1, GALK2, GK, GK5, GLYCTK, GRK1, GRK2, GRK3, GRK4, GRK5, GRK6, GRK7, GSK3A, GSK3B, GUCY2C, GUCY2D, GUCY2F, HASPIN, HCK, HIPK1, HIPK2, HIPK3, HIPK4, HK2, HK3, HKDC1, HUNK, IDNK, IGF1R, IKBKB, IKBKE, IKBKG, INSR, INSRR, IP6K1, IP6K2, IP6K3, ITK, ITPKC, JAK1, JAK2, JAK3, KALRN, KDR, KIT, LATS1, LATS2, LCK, LMTK1, LMTK2, LMTK3, LTK, LYN, MAK, MAP2K1, MAP2K2, MAP2K3, MAP2K4, MAP2K5, MAP2K6, MAP2K7, MAP3K1, MAP3K14, MAP3K15, MAP3K19, MAP3K2, MAP3K3, MAP3K4, MAP3K5, MAP3K6, MAP3K8, MAP4K1, MAP4K2, MAP4K3, MAP4K4, MAP4K5, MAPK1, MAPK10, MAPK11, MAPK12, MAPK13, MAPK14, MAPK15, MAPK3, MAPK4, MAPK6, MAPK7, MAPK8, MAPK9, MAPKAPK2, MAPKAPK3, MAPKAPK5, MARK1, MARK2, MARK3, MARK4, MAST1, MAST2, MAST3, MAST4, MASTL, MATK, MELK, MERTK, MET, MINK1, MKNK1, MKNK2, MOK, MOS, MST1R, MTOR, MUSK, MYLK, MYLK2, MYLK3, MYLK4, MYO3A, MYO3B, NADK, NADK2, NAGK, NEK1, NEK10, NEK11, NEK2, NEK3, NEK4, NEK5, NEK6, NEK7, NEK8, NEK9, NIM1K, NLK, NME1, NME1-NME2, NME3, NME4, NME5, NME6, NMRK1, NMRK2, NPR1, NPR2, NRBP1, NRBP2, NRK, NTRK1, NTRK2, NTRK3, NUAK1, NUAK2, OBSCN, OXSR1, PAK1, PAK2, PAK3, PAK4, PAK5, PAK6, PAN3, PANK4, PASK, PBK, PCK1, PDGFRA, PDGFRB, PDIK1L, PDK1, PDK2, PDK3, PDK4, PDPK1, PEAK1, PFKM, PFKP, PGK2, PHKA1, PHKA2, PHKB, PHKG1, PHKG2, PIK3R4, PIM1, PIM2, PIM3, PINK1, PKDCC, PKMYT1, PKN1, PKN2, PKN3, PLK1, PLK2, PLK3, PLK4, PLK5, PNCK, POMK, PPIP5K1, PPIP5K2, PRAG1, PRKAA1, PRKAA2, PRKAB1, PRKACA, PRKACB, PRKACG, PRKAG1, PRKCA, PRKCB, PRKCD, PRKCE, PRKCG, PRKCH, PRKCI, PRKCQ, PRKCZ, PRKD1, PRKD2, PRKD3, PRKDC, PRKG1, PRKG2, PRKRA, PRKX, PRP4K, PRPS1, PRPS1L1, PRPS2, PSKH1, PSKH2, PSTK, PTK2, PTK2B, PTK6, PTK7, PXK, RBKS, RET, RIOK1, RIOK2, RIOK3, RNASEL, ROCK1, ROCK2, ROR1, ROR2, ROS1, RPS6KA1, RPS6KA2, RPS6KA3, RPS6KA4, RPS6KA5, RPS6KA6, RPS6KB1, RPS6KB2, RPS6KC1, RPS6KL1, RSKR, RYK, SBK1, SBK2, SBK3, SCYL1, SCYL2, SCYL3, SGK1, SGK2, SGK3, SHPK, SIK1, SIK2, SIK3, SLK, SMG1, SNRK, SPEG, SRC, SRMS, SRPK1, SRPK2, SRPK3, STK10, STK11, STK16, STK17A, STK17B, STK24, STK25, STK26, STK3, STK31, STK32A, STK32B, STK32C, STK33, STK35, STK36, STK38, STK38L, STK39, STK4, STK40, STKLD1, STRADA, STRADB, STYK1, SYK, TAB1, TAF1, TAOK1, TAOK2, TAOK3, TBCK, TBK1, TEC, TEK, TEX14, TGFBR1, TGFBR2, TIE1, TLK1, TLK2, TNIK, TNK1, TNK2, TP53RK, TRIB1, TRIB2, TRIB3, TRIO, TRPM6, TSSK1B, TSSK2, TSSK3, TSSK4, TSSK6, TTBK1, TTBK2, TTK, TTN, TXK, TYK2, TYRO3, UCKL1, UHMK1, ULK1, ULK2, ULK3, ULK4, VRK1, VRK2, VRK3, WEE1, WEE2, WHR1, WNK1, WNK2, WNK3, WNK4, XYLB, YES1, ZAP70

Column: pcbi.1013155.s005.xlsx-Sheet1-Unnamed_2
Genes (1450): ADNP, ADNP2, AFF1, AFF2, AFF3, AFF4, AHR, AHRR, AIRE, ALX1, ALX3, ALX4, ANHX, AP5Z1, ARGFX, ARID1A, ARID1B, ARID2, ARID3A, ARID3B, ARID3C, ARID4A, ARID4B, ARID5A, ARID5B, ARNT, ARNT2, ARX, ASCL1, ASCL2, ASCL3, ASCL4, ASCL5, ASH2L, ATF1, ATF2, ATF3, ATF4, ATF5, ATF6, ATF6B, ATF7, ATOH1, ATOH7, ATOH8, BACH1, BACH2, BARHL1, BARHL2, BARX1, BARX2, BATF, BATF2, BATF3, BBX, BCL11A, BCL11B, BCL3, BCL6, BCL6B, BHLHA15, BHLHA9, BHLHE22, BHLHE23, BHLHE40, BHLHE41, BMAL1, BMAL2, BNC1, BNC2, BORCS8-MEF2B, BSX, CAMTA1, CAMTA2, CARHSP1, CASZ1, CBFB, CDC5L, CDIP1, CDX1, CDX2, CDX4, CEBPA, CEBPB, CEBPD, CEBPE, CEBPG, CIC, CREB1, CREB3, CREB3L1, CREB3L2, CREB3L3, CREB3L4, CREB5, CREBL2, CREBZF, CREM, CRX, CSDC2, CSDE1, CSRNP1, CSRNP2, CSRNP3, CTCF, CTCFL, CUX1, CUX2, DBP, DBX1, DBX2, DDIT3, DEAF1, DLX1, DLX2, DLX3, DLX4, DLX5, DLX6, DMBX1, DMRT1, DMRT2, DMRT3, DMRTA1, DMRTA2, DMRTB1, DMRTC1, DMRTC1B, DMRTC2, DMTF1, DNAJC1, DNAJC2, DPRX, DRGX, DUX4, DUXA, E2F1, E2F2, E2F3, E2F4, E2F5, E2F6, E2F7, E2F8, EAF2, EBF1, EBF2, EBF3, EBF4, EGR1, EGR3, EGR4, EHF, ELF1, ELF2, ELF3, ELF4, ELF5, ELK1, ELK3, ELK4, EMX1, EMX2, EN1, EN2, EOMES, EPAS1, ERF, ERG, ESX1, ETS1, ETS2, ETV1, ETV2, ETV3, ETV3L, ETV4, ETV5, ETV6, ETV7, EVX1, EVX2, FERD3L, FEV, FEZF1, FEZF2, FIGLA, FIZ1, FLI1, FOS, FOSB, FOSL1, FOSL2, FOXA1, FOXA2, FOXA3, FOXB1, FOXB2, FOXC1, FOXC2, FOXD1, FOXD2, FOXD3, FOXD4, FOXD4L1, FOXD4L3, FOXD4L4, FOXD4L5, FOXD4L6, FOXE1, FOXE3, FOXF1, FOXF2, FOXG1, FOXH1, FOXI1, FOXI2, FOXI3, FOXJ1, FOXJ2, FOXJ3, FOXK1, FOXK2, FOXL1, FOXL2, FOXM1, FOXN1, FOXN2, FOXN3, FOXN4, FOXO1, FOXO3, FOXO4, FOXO6, FOXP1, FOXP2, FOXP3, FOXP4, FOXQ1, FOXR1, FOXR2, FOXS1, GABPA, GATA1, GATA2, GATA3, GATA4, GATA5, GATA6, GATAD1, GATAD2A, GATAD2B, GBX1, GBX2, GCM1, GCM2, GFI1, GFI1B, GLI1, GLI2, GLI3, GLI4, GLIS1, GLIS2, GLIS3, GMEB1, GMEB2, GRHL1, GRHL2, GRHL3, GSC, GSC2, GSX1, GSX2, GTF2I, GTF2IRD1, GTF2IRD2, GTF2IRD2B, GTF3A, GZF1, HAND1, HAND2, HBP1, HDX, HELT, HES1, HES2, HES3, HES4, HES5, HES6, HES7, HESX1, HEY1, HEY2, HEYL, HHEX, HIC1, HIC2, HIF1A, HIF3A, HINFP, HIVEP1, HIVEP2, HIVEP3, HLF, HLX, HMBOX1, HMG20A, HMG20B, HMGA1, HMGA2, HMGB2, HMGB3, HMGB4, HMGXB3, HMGXB4, HMX1, HMX2, HMX3, HNF1A, HNF1B, HOMEZ, HOPX, HOXA1, HOXA10, HOXA11, HOXA13, HOXA2, HOXA3, HOXA4, HOXA5, HOXA6, HOXA7, HOXA9, HOXB1, HOXB13, HOXB2, HOXB3, HOXB4, HOXB5, HOXB6, HOXB7, HOXB8, HOXB9, HOXC10, HOXC11, HOXC12, HOXC13, HOXC4, HOXC5, HOXC6, HOXC8, HOXC9, HOXD1, HOXD10, HOXD11, HOXD12, HOXD13, HOXD3, HOXD4, HOXD8, HOXD9, HSF1, HSF2, HSF4, HSF5, HSFX1, HSFX2, HSFY1, HSFY2, ID1, ID2, ID3, ID4, IKZF1, IKZF2, IKZF3, IKZF4, IKZF5, INSM1, INSM2, IRF1, IRF2, IRF3, IRF4, IRF5, IRF6, IRF7, IRF8, IRF9, IRX1, IRX2, IRX3, IRX4, IRX5, IRX6, ISL1, ISL2, ISX, JARID2, JDP2, JUN, JUNB, JUND, KLF1, KLF10, KLF11, KLF12, KLF13, KLF14, KLF15, KLF16, KLF17, KLF2, KLF3, KLF4, KLF5, KLF6, KLF7, KLF8, KLF9, LBX1, LBX2, LCOR, LCORL, LEF1, LEUTX, LHX1, LHX2, LHX3, LHX4, LHX5, LHX6, LHX8, LHX9, LIN28A, LIN28B, LITAF, LMX1A, LMX1B, LRRFIP1, LYL1, MAF, MAFA, MAFB, MAFF, MAFG, MAFK, MAX, MAZ, MBD1, MBD2, MBD3, MECP2, MEF2A, MEF2B, MEF2C, MEF2D, MEIOSIN, MEIS1, MEIS2, MEIS3, MEOX1, MEOX2, MESP1, MESP2, MGA, MIER1, MIER2, MIER3, MITF, MIXL1, MKX, MLX, MLXIP, MLXIPL, MNT, MNX1, MSC, MSGN1, MSX1, MSX2, MTA1, MTA2, MTA3, MTF1, MXD1, MXD3, MXD4, MXI1, MYB, MYBL1, MYBL2, MYC, MYCL, MYCN, MYF5, MYF6, MYNN, MYOD1, MYOG, MYRF, MYRFL, MYT1, MYT1L, MZF1, NANOG, NANOGNB, NCOR1, NCOR2, NEUROD1, NEUROD2, NEUROD4, NEUROD6, NEUROG1, NEUROG2, NEUROG3, NFAT5, NFATC1, NFATC2, NFATC3, NFATC4, NFE2, NFE2L1, NFE2L2, NFE2L3, NFIA, NFIB, NFIC, NFIL3, NFIX, NFKB1, NFKB2, NFXL1, NFYA, NFYB, NFYC, NHLH1, NHLH2, NKX1-1, NKX1-2, NKX2-1, NKX2-2, NKX2-3, NKX2-4, NKX2-5, NKX2-6, NKX2-8, NKX3-1, NKX3-2, NKX6-1, NKX6-2, NKX6-3, NOBOX, NOTO, NPAS1, NPAS2, NPAS3, NPAS4, NRF1, NRL, OLIG1, OLIG2, OLIG3, ONECUT1, ONECUT2, ONECUT3, OSR1, OSR2, OTP, OTX1, OTX2, OVOL1, OVOL2, OVOL3, PATZ1, PAX1, PAX2, PAX3, PAX4, PAX5, PAX6, PAX7, PAX8, PAX9, PBRM1, PBX1, PBX2, PBX3, PBX4, PDX1, PEG3, PHOX2A, PHOX2B, PINX1, PITX1, PITX2, PITX3, PKNOX1, PKNOX2, PLAG1, PLAGL1, PLAGL2, PMS1, POU1F1, POU2F1, POU2F2, POU2F3, POU3F1, POU3F2, POU3F3, POU3F4, POU4F1, POU4F2, POU4F3, POU5F1, POU5F1B, POU5F2, POU6F1, POU6F2, PREB, PROP1, PROX1, PROX2, PRRX1, PRRX2, PTF1A, PURA, PURB, PURG, RAX, RAX2, RBAK, RBPJ, RBPJL, RCOR1, RCOR2, RCOR3, REL, RELA, RELB, REPIN1, RERE, REST, RFX1, RFX2, RFX3, RFX4, RFX5, RFX6, RFX7, RFX8, RGL2, RHOXF1, RHOXF2, RHOXF2B, RLF, RREB1, RUNX1, RUNX2, RUNX3, SALL1, SALL2, SALL3, SALL4, SATB1, SATB2, SCRT1, SCRT2, SCX, SEBOX, SHOX, SHOX2, SIM1, SIM2, SIX1, SIX2, SIX3, SIX4, SIX5, SIX6, SMAD1, SMAD2, SMAD3, SMAD4, SMAD5, SMAD6, SMAD7, SMAD9, SMARCC1, SMARCC2, SMARCE1, SNAI1, SNAI2, SNAI3, SNAPC4, SOHLH1, SOHLH2, SOX1, SOX10, SOX11, SOX12, SOX13, SOX14, SOX15, SOX17, SOX18, SOX2, SOX21, SOX3, SOX30, SOX4, SOX5, SOX6, SOX7, SOX8, SOX9, SP1, SP100, SP110, SP140, SP140L, SP2, SP3, SP4, SP5, SP6, SP7, SP8, SP9, SPDEF, SPI1, SPIB, SPIC, SPZ1, SREBF1, SREBF2, SRF, SRY, SSRP1, ST18, STAT1, STAT2, STAT3, STAT4, STAT5A, STAT5B, STAT6, SUB1, TADA2A, TADA2B, TAL1, TAL2, TBP, TBPL1, TBPL2, TBR1, TBX1, TBX10, TBX15, TBX18, TBX19, TBX2, TBX20, TBX21, TBX22, TBX3, TBX4, TBX5, TBX6, TBXT, TCF12, TCF15, TCF21, TCF23, TCF25, TCF3, TCF4, TCF7, TCF7L1, TCF7L2, TCFL5, TEAD1, TEAD2, TEAD3, TEAD4, TEF, TERB1, TERF1, TERF2, TFAM, TFAP2A, TFAP2B, TFAP2C, TFAP2D, TFAP2E, TFAP4, TFCP2, TFCP2L1, TFDP1, TFDP2, TFDP3, TFE3, TFEB, TFEC, TGIF1, TGIF2, TGIF2LX, TGIF2LY, THAP1, THAP10, THAP11, THAP12, THAP2, THAP3, THAP5, THAP6, THAP7, THAP8, TLX1, TLX2, TLX3, TOX, TOX2, TOX3, TOX4, TP53, TP63, TP73, TPRX1, TRERF1, TRPS1, TSC22D1, TSC22D2, TSC22D3, TSC22D4, TSHZ1, TSHZ2, TSHZ3, TTF1, TUB, TULP1, TULP2, TULP3, TULP4, TWIST1, TWIST2, UBP1, UBTF, UBTFL1, UNCX, USF1, USF2, USF3, VAX1, VAX2, VENTX, VEZF1, VSX1, VSX2, VTN, WIZ, WT1, XBP1, YBX1, YBX2, YBX3, YY1, YY2, ZBED2, ZBED3, ZBED4, ZBED5, ZBED6, ZBTB1, ZBTB10, ZBTB11, ZBTB12, ZBTB14, ZBTB16, ZBTB17, ZBTB18, ZBTB2, ZBTB20, ZBTB21, ZBTB22, ZBTB24, ZBTB25, ZBTB26, ZBTB3, ZBTB32, ZBTB33, ZBTB34, ZBTB35, ZBTB37, ZBTB38, ZBTB39, ZBTB4, ZBTB40, ZBTB41, ZBTB42, ZBTB43, ZBTB44, ZBTB45, ZBTB46, ZBTB47, ZBTB48, ZBTB49, ZBTB5, ZBTB6, ZBTB7A, ZBTB7B, ZBTB7C, ZBTB8A, ZBTB8B, ZC3H4, ZC3H6, ZC3H8, ZEB1, ZEB2, ZFAT, ZFHX2, ZFHX3, ZFHX4, ZFP1, ZFP14, ZFP2, ZFP28, ZFP3, ZFP30, ZFP37, ZFP41, ZFP42, ZFP57, ZFP62, ZFP64, ZFP69, ZFP69B, ZFP82, ZFP90, ZFP92, ZFPM1, ZFPM2, ZFX, ZFY, ZGLP1, ZHX1, ZHX2, ZHX3, ZIC1, ZIC2, ZIC3, ZIC4, ZIC5, ZIK1, ZIM2, ZIM3, ZKSCAN1, ZKSCAN2, ZKSCAN3, ZKSCAN4, ZKSCAN5, ZKSCAN7, ZKSCAN8, ZMIZ1, ZMIZ2, ZNF10, ZNF100, ZNF101, ZNF107, ZNF112, ZNF114, ZNF117, ZNF12, ZNF121, ZNF124, ZNF132, ZNF133, ZNF134, ZNF135, ZNF136, ZNF138, ZNF14, ZNF140, ZNF141, ZNF142, ZNF143, ZNF146, ZNF148, ZNF154, ZNF155, ZNF157, ZNF16, ZNF160, ZNF165, ZNF169, ZNF17, ZNF174, ZNF175, ZNF177, ZNF18, ZNF180, ZNF181, ZNF182, ZNF184, ZNF189, ZNF19, ZNF195, ZNF197, ZNF2, ZNF20, ZNF200, ZNF202, ZNF205, ZNF208, ZNF211, ZNF212, ZNF213, ZNF214, ZNF215, ZNF217, ZNF219, ZNF22, ZNF221, ZNF222, ZNF223, ZNF224, ZNF225, ZNF226, ZNF227, ZNF229, ZNF23, ZNF230, ZNF232, ZNF233, ZNF234, ZNF235, ZNF236, ZNF239, ZNF24, ZNF248, ZNF25, ZNF250, ZNF251, ZNF253, ZNF254, ZNF256, ZNF257, ZNF26, ZNF260, ZNF263, ZNF264, ZNF266, ZNF267, ZNF268, ZNF273, ZNF274, ZNF275, ZNF276, ZNF28, ZNF280A, ZNF280B, ZNF280C, ZNF280D, ZNF281, ZNF282, ZNF283, ZNF284, ZNF285, ZNF286A, ZNF287, ZNF292, ZNF296, ZNF3, ZNF30, ZNF300, ZNF302, ZNF304, ZNF311, ZNF316, ZNF317, ZNF319, ZNF32, ZNF320, ZNF322, ZNF324, ZNF324B, ZNF329, ZNF331, ZNF333, ZNF334, ZNF335, ZNF337, ZNF33A, ZNF33B, ZNF34, ZNF341, ZNF343, ZNF345, ZNF347, ZNF35, ZNF350, ZNF354A, ZNF354B, ZNF354C, ZNF358, ZNF362, ZNF366, ZNF367, ZNF37A, ZNF382, ZNF383, ZNF384, ZNF391, ZNF394, ZNF396, ZNF397, ZNF398, ZNF404, ZNF407, ZNF408, ZNF41, ZNF410, ZNF414, ZNF415, ZNF416, ZNF417, ZNF418, ZNF419, ZNF420, ZNF423, ZNF425, ZNF426, ZNF429, ZNF43, ZNF430, ZNF431, ZNF432, ZNF433, ZNF436, ZNF438, ZNF439, ZNF44, ZNF440, ZNF441, ZNF442, ZNF443, ZNF444, ZNF445, ZNF446, ZNF449, ZNF45, ZNF454, ZNF460, ZNF461, ZNF467, ZNF468, ZNF469, ZNF470, ZNF471, ZNF473, ZNF479, ZNF48, ZNF480, ZNF483, ZNF484, ZNF485, ZNF486, ZNF487, ZNF490, ZNF491, ZNF492, ZNF493, ZNF496, ZNF497, ZNF500, ZNF501, ZNF502, ZNF506, ZNF507, ZNF510, ZNF511, ZNF512, ZNF512B, ZNF513, ZNF514, ZNF516, ZNF517, ZNF518A, ZNF518B, ZNF519, ZNF521, ZNF524, ZNF525, ZNF526, ZNF527, ZNF528, ZNF529, ZNF530, ZNF532, ZNF534, ZNF536, ZNF540, ZNF541, ZNF543, ZNF544, ZNF546, ZNF547, ZNF548, ZNF549, ZNF550, ZNF551, ZNF552, ZNF554, ZNF555, ZNF556, ZNF557, ZNF558, ZNF559, ZNF560, ZNF561, ZNF562, ZNF563, ZNF564, ZNF565, ZNF566, ZNF567, ZNF568, ZNF569, ZNF57, ZNF570, ZNF571, ZNF572, ZNF573, ZNF574, ZNF575, ZNF576, ZNF577, ZNF578, ZNF579, ZNF580, ZNF581, ZNF582, ZNF583, ZNF584, ZNF585A, ZNF585B, ZNF586, ZNF587, ZNF589, ZNF594, ZNF596, ZNF597, ZNF599, ZNF600, ZNF605, ZNF606, ZNF607, ZNF610, ZNF611, ZNF613, ZNF614, ZNF615, ZNF616, ZNF618, ZNF619, ZNF620, ZNF621, ZNF623, ZNF624, ZNF625, ZNF626, ZNF627, ZNF628, ZNF629, ZNF630, ZNF639, ZNF641, ZNF644, ZNF646, ZNF648, ZNF649, ZNF652, ZNF653, ZNF654, ZNF655, ZNF658, ZNF66, ZNF660, ZNF662, ZNF664, ZNF665, ZNF667, ZNF668, ZNF669, ZNF670, ZNF671, ZNF672, ZNF674, ZNF675, ZNF676, ZNF677, ZNF678, ZNF679, ZNF680, ZNF681, ZNF682, ZNF683, ZNF684, ZNF687, ZNF688, ZNF689, ZNF69, ZNF691, ZNF692, ZNF695, ZNF696, ZNF697, ZNF699, ZNF7, ZNF70, ZNF700, ZNF701, ZNF705A, ZNF705B, ZNF705D, ZNF705G, ZNF707, ZNF708, ZNF709, ZNF71, ZNF710, ZNF711, ZNF713, ZNF714, ZNF716, ZNF717, ZNF721, ZNF724, ZNF726, ZNF727, ZNF729, ZNF730, ZNF732, ZNF735, ZNF736, ZNF737, ZNF74, ZNF740, ZNF746, ZNF749, ZNF75A, ZNF75D, ZNF76, ZNF763, ZNF764, ZNF765, ZNF766, ZNF768, ZNF77, ZNF770, ZNF771, ZNF772, ZNF773, ZNF774, ZNF775, ZNF776, ZNF777, ZNF778, ZNF780A, ZNF780B, ZNF782, ZNF783, ZNF784, ZNF785, ZNF786, ZNF787, ZNF789, ZNF79, ZNF790, ZNF791, ZNF792, ZNF793, ZNF799, ZNF8, ZNF80, ZNF800, ZNF805, ZNF808, ZNF81, ZNF813, ZNF814, ZNF816, ZNF821, ZNF823, ZNF827, ZNF829, ZNF83, ZNF831, ZNF835, ZNF836, ZNF837, ZNF84, ZNF841, ZNF844, ZNF845, ZNF846, ZNF85, ZNF852, ZNF853, ZNF860, ZNF865, ZNF875, ZNF878, ZNF879, ZNF880, ZNF891, ZNF90, ZNF91, ZNF92, ZNF93, ZNF98, ZNF99, ZNFX1, ZSCAN1, ZSCAN10, ZSCAN12, ZSCAN16, ZSCAN18, ZSCAN2, ZSCAN20, ZSCAN21, ZSCAN22, ZSCAN23, ZSCAN25, ZSCAN26, ZSCAN29, ZSCAN30, ZSCAN31, ZSCAN32, ZSCAN4, ZSCAN5A, ZSCAN5B, ZSCAN5C, ZSCAN9, ZXDA, ZXDB, ZXDC, ZZZ3

Column: pcbi.1013155.s005.xlsx-Sheet1-Unnamed_3
Genes (363): ANO1, ANO10, ANO2, ANO3, ANO6, ASIC1, ASIC2, ASIC3, ASIC4, ASIC5, BEST1, BEST2, BEST3, BEST4, BSND, CACNA1A, CACNA1B, CACNA1C, CACNA1D, CACNA1E, CACNA1F, CACNA1G, CACNA1H, CACNA1I, CACNA1S, CACNA2D1, CACNA2D2, CACNA2D3, CACNA2D4, CACNB1, CACNB2, CACNB3, CACNB4, CACNG1, CACNG2, CACNG3, CACNG4, CACNG5, CACNG6, CACNG7, CACNG8, CALHM1, CALHM2, CALHM3, CALHM4, CALHM5, CALHM6, CATSPER1, CATSPER2, CATSPER3, CATSPER4, CFTR, CHRFAM7A, CHRNA1, CHRNA10, CHRNA2, CHRNA3, CHRNA4, CHRNA5, CHRNA6, CHRNA7, CHRNA9, CHRNB1, CHRNB2, CHRNB3, CHRNB4, CHRND, CHRNE, CHRNG, CLCA1, CLCA2, CLCA4, CLCC1, CLCN1, CLCN2, CLCN3, CLCN4, CLCN5, CLCN6, CLCN7, CLCNKA, CLCNKB, CLDN17, CLDN4, CLIC1, CLIC2, CLIC3, CLIC4, CLIC5, CLIC6, CNGA1, CNGA2, CNGA3, CNGA4, CNGB1, CNGB3, CYBB, FXYD1, FXYD3, FXYD4, FXYD5, FXYD6, FXYD7, GABRA1, GABRA2, GABRA3, GABRA4, GABRA5, GABRA6, GABRB1, GABRB2, GABRB3, GABRD, GABRE, GABRG1, GABRG2, GABRG3, GABRP, GABRQ, GABRR1, GABRR2, GABRR3, GLRA1, GLRA2, GLRA3, GLRB, GPHRA, GPHRB, GRIA1, GRIA2, GRIA3, GRIA4, GRID1, GRID2, GRIK1, GRIK2, GRIK3, GRIK4, GRIK5, GRIN1, GRIN2A, GRIN2B, GRIN2C, GRIN2D, GRIN3A, GRIN3B, HCN1, HCN2, HCN3, HCN4, HTR3A, HTR3B, HTR3C, HTR3D, HTR3E, HVCN1, ITPR1, ITPR2, ITPR3, KCNA1, KCNA10, KCNA2, KCNA3, KCNA4, KCNA5, KCNA6, KCNA7, KCNAB1, KCNAB2, KCNAB3, KCNB1, KCNB2, KCNC1, KCNC2, KCNC3, KCNC4, KCND1, KCND2, KCND3, KCNE1, KCNE2, KCNE3, KCNE4, KCNF1, KCNG1, KCNG2, KCNG3, KCNG4, KCNH1, KCNH2, KCNH3, KCNH4, KCNH5, KCNH6, KCNH7, KCNH8, KCNIP1, KCNIP2, KCNIP3, KCNIP4, KCNJ1, KCNJ10, KCNJ11, KCNJ12, KCNJ13, KCNJ14, KCNJ15, KCNJ16, KCNJ18, KCNJ2, KCNJ3, KCNJ4, KCNJ5, KCNJ6, KCNJ8, KCNJ9, KCNK1, KCNK10, KCNK12, KCNK13, KCNK15, KCNK16, KCNK17, KCNK18, KCNK2, KCNK3, KCNK4, KCNK5, KCNK6, KCNK7, KCNK9, KCNMA1, KCNMB1, KCNMB2, KCNMB3, KCNMB4, KCNN1, KCNN2, KCNN3, KCNN4, KCNQ1, KCNQ2, KCNQ3, KCNQ4, KCNQ5, KCNS1, KCNS2, KCNS3, KCNT1, KCNT2, KCNU1, KCNV1, KCNV2, LRRC26, LRRC38, LRRC52, LRRC55, LRRC8A, LRRC8B, LRRC8C, LRRC8D, LRRC8E, MCOLN1, MCOLN2, MCOLN3, MCU, MLC1, MPV17, NALCN, ORAI1, ORAI3, OTOP1, OTOP2, OTOP3, P2RX1, P2RX2, P2RX3, P2RX4, P2RX5, P2RX6, P2RX7, PANX1, PANX2, PANX3, PIEZO1, PIEZO2, PKD1, PKD1L1, PKD1L2, PKD1L3, PKD2, PKD2L1, PKD2L2, PKDREJ, PLLP, RYR1, RYR2, RYR3, SCN10A, SCN11A, SCN1A, SCN1B, SCN2A, SCN2B, SCN3A, SCN3B, SCN4A, SCN4B, SCN5A, SCN7A, SCN8A, SCN9A, SCNN1A, SCNN1B, SCNN1D, SCNN1G, SLC26A1, SLC26A6, TMC1, TMC2, TMC3, TMC4, TMC5, TMC6, TMC7, TMC8, TMCO1, TMEM109, TMEM120A, TMEM175, TMEM37, TMEM38A, TMEM38B, TMEM63A, TMEM63B, TMEM63C, TPCN1, TPCN2, TRPA1, TRPC1, TRPC3, TRPC4, TRPC5, TRPC6, TRPC7, TRPM1, TRPM2, TRPM3, TRPM4, TRPM5, TRPM7, TRPM8, TRPV1, TRPV2, TRPV3, TRPV4, TRPV5, TRPV6, TTYH1, TTYH2, TTYH3, VDAC2, ZACN
